Source: Rummagene, which extracts columns of genes from supplementary tables. Genes are given as human symbols even where the study used another organism, and not in the table's order.

Genes (8): DDX3Y, KDM5D, RPL18A, RPS4Y1, USP9Y, UTY, ZFY, ZNF667
Column: bcj201677a.nxml--Transcript
Caption: predicting lncRNA–gene relationship, we focused on an lncRNAs/mRNAs ratio with a correlation coefficient >0.9 (**Table 2**)  LncRNAs highly correlated with transcriptsZNF667RPL18ADDX3YKDM5DUSP9YUTYRPS4Y1ZFY

Paper: PMC5056969
